Paper: PMC7770158 (part 1 of 2)
Gene lists read by software from the paper's tables and supplementary files (Rummagene). Names were converted to human gene symbols, whatever the organism studied; row order is not kept.

Column: Table_2.xlsx-Feuil1-Unnamed_5
Caption: cycling cells ( Figure 1B ). DEGs detected in each cluster are provided in **Supplementary Table 2**  Click here for additional data file
Genes (378): ABRACL, ACAA2, ACTB, ADAM9, ADGRF5, ADIPOR2, AHNAK, AIF1, ALAS1, ALCAM, ANO6, ANXA1, ANXA2, ANXA5, AOAH, AP1S2, AP2S1, APIP, APOC1, APOE, ARFIP1, ARL14EP, ARL6IP6, ARPC1A, ATF4, ATG7, ATOX1, ATP2B1, ATP5MC1, ATP6AP1, ATP6V0E1, ATP6V1A, BATF3, BLVRB, BPI, C1QA, C1QB, C1QC, C5AR1, CALML4, CALU, CAPG, CAPZA2, CAST, CAT, CCDC88A, CCL4, CCL5, CCS, CD163, CD2, CD36, CD3D, CD3E, CD3G, CD47, CD63, CD7, CD83, CD86, CD9, CFD, CIAO2A, CLDN1, CLEC12A, CLEC2D, CLTA, CLTC, CLU, CNBP, CORO1A, COXFA4L3, CPPED1, CREG1, CREM, CSF2RB, CSNK1A1, CST3, CSTB, CTNNAL1, CTNNB1, CTSA, CTSB, CTSC, CTSD, CTSS, CYBA, CYBB, DAB2, DAPK1, DBI, DHRS4, DHRS7, DNASE2, DOK2, DPYSL2, DRAM2, DUSP6, DYNLL1, DYNLRB1, EEA1, EEF1A1, EEF1D, EHD4, EIF3F, EIF3G, EIF3I, ELOB, EML4, EMP3, ETS1, FAU, FBXO6, FCER1G, FKBP11, FOLR2, FSTL1, FTH1, FUCA1, GALNT1, GFUS, GGH, GINM1, GLRX, GNAI2, GNB1, GNG10, GNG2, GNG5, GNPTAB, GOLGA4, GPNMB, GPX1, GRB2, GRINA, GTF3A, GUSB, GZMB, HDDC3, HEBP1, HEXB, HINT2, HIPK3, HMGN2, HMOX1, HPCAL1, HSBP1, HSD17B12, HSP90B1, HSPB1, IDS, IFI30, IL10, IL18, IL1RN, IRF4, ISG20, JCHAIN, KMT2E, KTN1, LACTB2, LAMP2, LAMTOR2, LAMTOR4, LAPTM5, LCK, LGALS3, LGALS8, LIMA1, LIPA, LMNA, LPCAT2, LRMDA, LRP1, LRPAP1, LYZ, M6PR, MACROH2A1, MAMDC2, MAN1A1, MAN2A1, MAPRE1, MARCO, MCFD2, METTL9, MGST1, MITF, MMP14, MOCS2, MORF4L1, MSN, MT1X, MZT1, NACA, NANS, NCBP2, NCOR1, NDFIP1, NDUFA8, NDUFB2, NDUFB3, NDUFS8, NDUFV2, NDUFV3, NFATC2, NFE2L2, NFKBIA, NINJ1, NME1, NOP53, NPC2, NQO2, NUCB2, NUCLEOLIN, OAZ1, OAZ3, OGFRL1, OSTC, P4HA1, PABPN1, PCNP, PDCD2, PDK4, PDLIM1, PDXK, PEPD, PFDN1, PFDN5, PGD, PGLS, PHACTR2, PHPT1, PICALM, PIK3C2A, PIM1, PJA2, PLCB3, PLD3, PLEKHO1, PPARG, PRELID1, PSMB2, PSMB5, PSME2, PSTPIP2, PTGR1, PTPRC, RAB18, RAB27A, RACK1, RALBP1, RAP1A, RASSF3, RBM47, RDH16, RGS10, RGS18, RGS19, RHEB, RNASEK, RNF13, RNF7, RNH1, RPL10A, RPL11, RPL12, RPL13, RPL13A, RPL14, RPL15, RPL17, RPL18, RPL19, RPL21, RPL23, RPL27, RPL27A, RPL28, RPL3, RPL32, RPL35, RPL35A, RPL36AL, RPL7, RPL7A, RPL8, RPLP0, RPS11, RPS15, RPS15A, RPS16, RPS18, RPS2, RPS21, RPS24, RPS26, RPS27, RPS27A, RPS3A, RPS4X, RPS5, RPS6, RPS7, RPSA, RRBP1, RTN3, RWDD1, S100A11, S100A4, S100P, SAT1, SCPEP1, SEC14L1, SEC61B, SELENOW, SERPINA1, SERPINB10, SFT2D1, SGMS1, SH3GLB1, SHTN1, SKAP1, SKAP2, SKI, SKIL, SLC20A1, SLC30A1, SLC46A3, SMPDL3A, SNRPD2, SNRPG, SNX10, SNX3, SPI1, SPPL2A, SSR3, SSU72, STARD3NL, STOM, STX7, STX8, SUCLG1, SYK, TACC1, TANK, TBC1D9, TBCB, TCF7L2, TGFBR1, TGFBR2, TIMP1, TMBIM6, TMEM60, TNFSF13, TNFSF13B, TPPP, TRAPPC2L, TRAPPC5, TREM1, TSC22D1, TUBA1B, TXNIP, TYROBP, UBA52, UBB, UBL3, UQCC2, UQCRQ, USF2, VASP, VPS26A, VPS28, WDR1, WSB1, YIF1B, ZFHX3, ZFP36L2, ZYX

Column: Table_2.xlsx-Feuil1-Unnamed_10
Caption: cycling cells ( Figure 1B ). DEGs detected in each cluster are provided in **Supplementary Table 2**  Click here for additional data file
Genes (334): ACAA2, ACTB, ADAM9, ADGRF5, ADIPOR2, AHNAK, AIF1, ALAS1, ALCAM, ANO6, ANXA5, AOAH, AP1S2, AP2S1, APOC1, APOE, ARFIP1, ARL14EP, ARPC1A, ARPC1B, ATOX1, ATP2B1, ATP5MC1, ATP6AP1, ATP6V0E1, BATF, BATF3, BLVRB, BPI, BTF3, C1QA, C1QB, C1QC, C5AR1, CALML4, CAPZA2, CAST, CAT, CCDC88A, CCL4, CCL5, CD163, CD2, CD36, CD3D, CD3E, CD3G, CD63, CD69, CD7, CD83, CD86, CD9, CD99, CFD, CIAO2A, CLDN1, CLEC12A, CLEC2D, CLTA, CLTC, CLU, CNBP, CORO1A, COXFA4L3, CPPED1, CREG1, CREM, CSF2RB, CST3, CSTB, CTNNAL1, CTNNB1, CTSA, CTSB, CTSC, CTSD, CTSS, CYBA, CYBB, DAB2, DAPK1, DBI, DHRS4, DHRS7, DNASE2, DOK2, DPYSL2, DRAM2, DUSP6, DYNLL1, EEA1, EEF1A1, EEF1B2, EEF1D, EHD4, EIF3F, EIF3G, ELOB, ETS1, EZR, FAU, FCER1G, FDPS, FKBP11, FOLR2, FSTL1, FTH1, FUCA1, FYB1, GALNT1, GGH, GINM1, GLRX, GNAI2, GNB1, GNG10, GNG2, GPNMB, GRB2, GRINA, GTF3A, GUSB, HEBP1, HEXB, HINT2, HIPK3, HMGB2, HMGN2, HMOX1, HNRNPK, HPCAL1, HSD17B12, HSP90B1, HSPB1, IDS, IFI30, IL10, IL18, IL1RN, IRF4, ISG20, ITM2C, JCHAIN, KMT2E, KTN1, LACTB2, LAMP2, LAMTOR2, LAMTOR4, LAPTM5, LCK, LCP1, LGALS8, LIMA1, LIPA, LMAN2, LMNA, LPCAT2, LRMDA, LRP1, LRPAP1, LYZ, M6PR, MACROH2A1, MAMDC2, MAN1A1, MAPRE1, MGST1, MITF, MMP14, MNDA, MORF4L1, MSN, MT1X, MTPN, MYCBP2, NACA, NANS, NCBP2, NDFIP2, NDUFA8, NFATC2, NFE2L2, NFKBIA, NOP53, NPC2, OAZ1, OAZ3, OGFRL1, P4HA1, PCBD1, PDK4, PDLIM1, PDXK, PEPD, PFDN5, PFN1, PGD, PGLS, PHACTR2, PHPT1, PICALM, PIGN, PIM1, PJA2, PLAC8, PLCB3, PLD3, PLEKHO1, PNP, PPARG, PPP1CC, PRELID1, PSMB8, PSTPIP2, PTGR1, PTMA, PTPRC, RAB14, RAB27A, RACK1, RAP1A, RASSF3, RBM47, RDH16, RESF1, RGS10, RGS18, RGS19, RHEB, RNASEK, RNF13, RPL10A, RPL11, RPL13, RPL13A, RPL14, RPL15, RPL17, RPL18, RPL19, RPL21, RPL23, RPL27, RPL28, RPL3, RPL32, RPL35, RPL35A, RPL36AL, RPL7, RPL8, RPLP0, RPS10, RPS11, RPS15, RPS15A, RPS16, RPS18, RPS21, RPS24, RPS26, RPS27, RPS27A, RPS3A, RPS4X, RPS5, RPS6, RPS7, RPSA, RTN3, S100A4, S100P, SAT1, SCPEP1, SEC11A, SEC14L1, SERBP1, SERPINA1, SERPINB10, SGMS1, SKAP1, SKAP2, SKI, SKIL, SLC30A1, SLC46A3, SMPDL3A, SNRPD2, SNRPG, SNX10, SNX3, SPI1, SPPL2A, SSU72, STARD3NL, STOM, STX7, STX8, SUCLG1, SYK, TACC1, TANK, TBC1D9, TCF7L2, TGFBR1, TGFBR2, TMBIM6, TNFRSF25, TNFSF13, TNFSF13B, TPPP, TRAPPC2L, TREM1, TSC22D1, TSC22D3, TUBA1B, TXNIP, TYROBP, UBA52, UBB, UBC, UBE2L6, UBL3, USF2, VPS26A, WDR1, WSB1, YIF1B, YWHAB, ZFHX3, ZFP36L2, ZYX

Column: Table_2.xlsx-Feuil1-Unnamed_15
Caption: cycling cells ( Figure 1B ). DEGs detected in each cluster are provided in **Supplementary Table 2**  Click here for additional data file
Genes (204): ACSL4, ACTB, ADAM9, ADGRF5, ADIPOR2, AGO4, AHNAK, AIF1, ALCAM, ANO6, ANXA5, AP1S2, APOBR, APOE, ARFIP1, ARL6IP6, ARPC1A, ATG7, ATP2B1, ATP6V0E1, ATP6V1A, BAZ2B, BPI, C1QA, C1QB, C1QC, C5AR1, CALML4, CAPG, CASP7, CAST, CAT, CCDC88A, CCL5, CD163, CD36, CD47, CD83, CD86, CD9, CD99, CEP170, CIAO2A, CLDN1, CLEC12A, CLIC1, CLU, CORO1A, CPPED1, CREG1, CSTB, CTNNAL1, CTNNB1, CYBB, DAB2, DAPK1, DBI, DDOST, DHRS4, DHRS7, DPYSL2, DRAM2, DUSP6, DYNLL1, EEA1, EHD4, EIF3G, EIF4A1, EPB41, EXOC4, EZR, FSTL1, FTH1, FUCA1, GABARAPL2, GALNT1, GLIPR1, GLRX, GNG10, GNPTAB, GPNMB, GTF3A, HEBP1, HMGB2, HNRNPK, HSP90AA1, IL10, IQGAP1, IRF4, IRS2, KLF3, KTN1, LCP1, LIMA1, LIPA, LPCAT2, LRMDA, LRP1, LSP1, M6PR, MAMDC2, MAN1A1, MAN2A1, MCFD2, MGST1, MITF, MMD, MMP14, MOCS2, MORF4L1, MT1X, MYH9, NDFIP2, NIBAN1, OAZ3, OGFRL1, P4HA1, PDK4, PDLIM1, PDXK, PEPD, PFN1, PHACTR2, PHTF2, PLEKHO1, PNP, PPARG, PPP1CA, PPP1R15B, PPP3CA, PSMB1, PSMB3, PSMB6, PSMB8, PSME2, PSTPIP2, PTBP1, PTPRC, RAP1A, RASSF3, RBM47, RDH16, RESF1, RGS10, RPL10A, RPL15, RPL17, RPL18, RPL21, RPL3, RPL8, RPS10, RPS15, RPS26, RREB1, S100A4, S100P, SAT1, SDC2, SEC14L1, SERPINB10, SHTN1, SKI, SLC30A1, SLC46A3, SNRPD2, SNX3, SP3, SPCS2, SPPL2A, SRSF7, STARD3NL, STOM, SUSD6, SYNE1, TACC1, TAPBP, TBC1D9, TCF7L2, TENT5A, TGFBR1, TGFBR2, THRAP3, TLE3, TM9SF3, TMBIM6, TMEM59, TMEM60, TMSB10, TNFSF13B, TPPP, TRIR, TSC22D3, TXNIP, TYROBP, UBB, UBE2L6, UBL3, USF2, WDR1, WIPI1, ZEB2, ZFHX3, ZFP36L2

Column: Table_2.xlsx-Feuil1-Unnamed_20
Caption: cycling cells ( Figure 1B ). DEGs detected in each cluster are provided in **Supplementary Table 2**  Click here for additional data file
Genes (195): ACTB, ADGRF5, AIF1, AKAP13, ALCAM, ALDH1B1, ANKRD12, ANXA1, AOAH, APOE, APRT, ARPC1B, ATP6V0E1, ATP6V1F, B2M, BLVRB, BTF3, CALM1, CAST, CCDC88A, CCL5, CCNI, CD163, CD36, CD47, CD86, CD99, CLEC12A, CLTC, CLU, CNBP, COX7A2L, CRIP1, CST3, CTNNB1, CTSD, CTSS, DAB2, DAPK1, DDX17, DHRS4, DHRS7, DOK2, DUSP6, EEF1A1, EEF1B2, EEF1D, EIF3F, EIF4A1, EIF4A2, EIF5, ELF1, EZR, FGL2, FKBP2, GGH, GLIPR1, GLIPR2, GNG2, GNPTG, GPNMB, GRB2, GTF3A, GUSB, H3-3A, HMGB2, HNRNPH1, HSP90AA1, HSPB1, IL10, IL18, IL1RN, IRF4, ISCA1, JCHAIN, KIF5B, KRTCAP2, LAPTM5, LMNA, LPCAT2, LRP1, LTA4H, MACF1, MATR3, MBNL1, MCFD2, METTL9, MITF, MORF4L1, MRPL20, MYL12B, MZT1, NDFIP2, NHP2, NIBAN1, NIFK, NME1, NOP53, NUCB2, OGT, OSTF1, P4HA1, PABPN1, PARP4, PDK4, PDXK, PGLS, PLCB3, PLD3, PLEKHO1, PNISR, PPARG, PPIB, PRPF38B, PRRC2C, PSMB9, PSME1, PSTPIP2, QDPR, RABAC1, RACK1, RALBP1, RASSF3, RBM47, RDH16, RGS18, RHEB, RNF130, RPL11, RPL12, RPL13, RPL13A, RPL15, RPL17, RPL18, RPL19, RPL28, RPL3, RPL7A, RPL8, RPS11, RPS15, RPS16, RPS18, RPS2, RPS3, RPS3A, RPS4X, RPS5, RPS6, RPS7, RSRC2, RSRP1, RTF2, RWDD1, S100A4, S100A6, SARAF, SCPEP1, SDF2L1, SEC11C, SELENOT, SERPINB10, SF3B1, SKIL, SLC30A1, SLC46A3, SNRPN, SNX10, SNX3, SPCS2, SRSF7, SSR3, STX7, SYK, TANK, TBC1D9, TCF25, TCF7L2, TGFBR2, TLE3, TMEM147, TPT1, TXNDC12, TXNIP, TXNL1, UBE2L6, UBL4A, UCHL5, UQCC2, VIM, WDR1, WSB1, ZFHX3, ZFP36L2

Column: Table_2.xlsx-Feuil1-Unnamed_25
Caption: cycling cells ( Figure 1B ). DEGs detected in each cluster are provided in **Supplementary Table 2**  Click here for additional data file
Genes (201): ACTB, ADAM28, ADGRE1, ADIPOR2, AHNAK, ALCAM, ANXA2, ANXA4, AP1S2, APOC1, APOE, ARSA, ARSB, ATG7, ATOX1, ATP6AP1, ATP6V1A, BATF3, C1QA, C1QB, C1QC, C5AR1, C5orf15, C7orf57, CALU, CAMK1, CAPG, CAPNS1, CCL5, CD36, CD44, CD81, CD83, CD86, CD9, CDCA7L, CDKN1A, CEMIP2, CFD, CIAO2A, CISH, CLTC, COXFA4L3, CREG1, CREM, CRIP1, CSF2RB, CST3, CSTB, CTNNAL1, CTSA, CTSB, CTSC, CTSH, CTSS, CXCL14, CYBA, CYBB, CYCS, DBI, DHRS4, DIAPH1, DPYSL2, DUSP6, DYNLL1, EHD4, EMD, EMP1, EMP3, ENPP2, EPS8, FBXO6, FCER1G, FGL2, FKBP11, FN1, FXYD5, GALNT1, GLRX, GNAI2, GNB1, GNG10, GPNMB, GPX1, GRB2, GUSB, HAVCR1, HMGB2, HPCAL1, IDS, IFI30, IFNGR1, IL1RN, IQGAP1, KLF3, LAMTOR2, LMNA, LMO4, LPCAT2, LSP1, LYZ, MACROH2A1, MAMDC2, MAN2A1, MANF, MAP7D1, MAPK13, MBOAT7, MCUB, MED28, MMD, MMP14, MSN, MT1X, NANS, NDRG1, NDUFA8, NDUFS8, NENF, NIBAN1, NNT, NOP53, NPC2, NQO2, OAZ3, OGFRL1, OSBPL11, P2RX4, PDLIM1, PDXK, PEPD, PFKP, PHF10, PLEKHO1, PPIB, PPP2CB, PPP4C, PPT1, PRELID1, PRSS57, RAB14, RALB, RDH16, RESF1, RGS18, RNASEK, RNF13, RPL13A, RPL15, RPL28, RPL7A, RPL8, RPS19BP1, RPS27A, RPS7, RUNX3, RXRA, S100P, SDC2, SEC61B, SERPINB1, SGMS1, SGPL1, SH2B3, SH3BGRL3, SIDT2, SKAP2, SKI, SLC37A2, SLC38A2, SLC39A10, SLC6A6, SMPDL3A, SNX3, SNX8, SPCS3, SPI1, SPP1, STOM, TCF7L2, TGFBR1, TIAM1, TIMP1, TLR4, TM9SF3, TMSB10, TNFSF13B, TPPP, TREM1, TTC7A, TYROBP, UBB, UBC, UBE2J1, USF2, VIM, VPS28, YIF1B, ZFHX3, ZFP36L2, ZYX

Column: Table_2.xlsx-Feuil1-Unnamed_30
Caption: cycling cells ( Figure 1B ). DEGs detected in each cluster are provided in **Supplementary Table 2**  Click here for additional data file
Genes (370): ABCA9, ABI3, ABRACL, ACAT2, ACP5, ACTB, ACTG1, ADAM8, ADGRF5, ADIPOR2, AIF1, AMDHD1, ANXA4, AOAH, AP2A2, APOE, ARHGAP17, ARHGDIB, ARPC1B, ARPC5L, ARRDC4, ATP1B1, ATP6AP1, ATP6V0B, ATP6V0E1, ATP8A1, B2M, BACH1, BASP1, BATF3, BAZ1A, BBX, BCAS4, BHLHE40, BIN2, BIRC3, BLVRB, BPI, BZW2, C1QA, C1QB, C1QBP, C5AR1, CAMK1, CAPG, CAST, CAT, CCL5, CCND1, CCND2, CCNI, CD163, CD36, CD40, CD47, CD48, CD63, CD74, CD82, CD83, CD86, CD9, CDKN1A, CFD, CHCT1, CHD7, CHD9, CLDN1, CLTA, CLU, COMMD3, COQ2, CORO1A, CORO1C, COX7A2L, COXFA4L3, CPNE3, CREG1, CREM, CSF2RA, CSF2RB, CSRP1, CST3, CSTB, CTNNAL1, CTNNB1, CTSD, CTSS, CX3CR1, CYBA, CYBB, CYRIA, CYRIB, DAB2, DDX60, DEGS1, DHRS4, DHRS7, DNASE2, DOCK10, DOCK8, DPYSL2, DRAM2, EDEM1, EEF1A1, EEF1B2, EEF1D, EGFL7, EIF3D, EIF3E, EIF3F, EIF3H, EIF4B, ELK3, EML4, ENTREP3, ERP29, FBL, FGD2, FGL2, FKBP11, FNBP1, FNIP2, FOLR2, FSTL1, FTH1, FUCA1, FXYD1, FXYD5, FXYD6, GABARAPL2, GALK1, GFUS, GGH, GLIPR1, GLRX, GNAI2, GNG10, GNG2, GNG5, GNGT2, GPNMB, GPR171, GPR65, GPX1, GSN, GTF2A2, H3-3A, HAVCR1, HEBP1, HMGA1, HMGB2, HMOX1, HSPH1, HUS1, ICAM1, IDH2, IDS, IFI30, IFNGR1, IL10, IL18, IL6ST, IMPDH2, INPP5D, IRF8, IRS2, ISCA1, ITGB2, JPT1, KARS1, KCMF1, KCNK6, KIF5B, KIT, KRT10, KYNU, LAG3, LAMTOR4, LCP1, LIPA, LMO4, LMTK2, LPAR3, LPAR6, LPCAT1, LPXN, LRP1, LSP1, LSR, LTA4H, MACF1, MACROH2A1, MAMDC2, MAN1A1, MAN2A1, MAP7D1, MBNL1, MBOAT7, MCUB, MEF2C, MEI4, MGLL, MGST1, MGST3, MLEC, MLF2, MNDA, MRPL39, MT1X, MTMR4, MYCBP, MYL9, MYOF, NAGA, NAPSA, NDFIP1, NDUFS8, NFATC2, NFKB1, NHP2, NIBAN1, NPC2, NPM3, OAZ1, OAZ3, PABPC1, PAK1, PDCD2, PDK4, PDLIM1, PDLIM4, PDXK, PEPD, PFKP, PFN1, PGP, PGS1, PHF10, PICALM, PKIB, PLD4, PLEKHA2, PLEKHA5, PLEKHO1, PMM1, PPARG, PPM1J, PPP1R18, PPP2R5C, PREX1, PRKX, PRPF38B, PSMB8, PSME2, PSTPIP2, PTGR1, PTMA, PTP4A2, RAB27A, RAB4B, RABAC1, RACK1, RALA, RAN, REEP3, RESF1, RGS18, RGS19, RHEB, RPL15, RPL17, RPL18, RPL7, RPLP0, RPS12, RPS2, RPS23, RPS24, RPS26, RPS3, RPS3A, RPS6KA4, RPS8, RPS9, RRAGD, RUNX3, S100P, SAT1, SCPEP1, SEC61B, SEC61G, SELENOW, SELPLG, SERPINA1, SERPINB1, SERPINB10, SERPINB6, SERPINB9, SH3BGRL3, SH3BP1, SHTN1, SIDT2, SKAP2, SLAMF7, SLC25A5, SLC29A1, SLC35B1, SLC35H1, SLC39A10, SLC46A3, SMPDL3A, SNX10, SNX8, SPI1, SPINT2, SPOP, SSR4, STAM2, STARD3NL, STING1, STX7, SUOX, SYNJ1, TACC1, TANK, TAOK3, TCF4, TCF7L2, TCIRG1, TDG, TGFBR2, TIAM1, TIMP1, TLN1, TM6SF1, TMEM236, TMSB10, TNFSF13, TPM4, TPPP, TRABD2A, TREM1, TRIB1, TRPV2, TSTD1, TUBA1B, TUBB2A, TXNIP, UBA3, UBB, UGCG, UNC119, UNC93B1, VAMP3, VAMP8, VASP, VIM, VMA21, VPS28, VTI1B, WDR1, WNT10B, YIF1B, ZFHX3, ZFP36L2, ZNF366, ZNF385A, ZNG1B, ZYX

Column: Table_2.xlsx-Feuil1-Unnamed_35
Caption: cycling cells ( Figure 1B ). DEGs detected in each cluster are provided in **Supplementary Table 2**  Click here for additional data file
Genes (482): ABRACL, ACAA2, ACP5, ACTB, ADGRF5, ADIPOR2, AHNAK, AIF1, ALCAM, ALDH1B1, ANO6, ANXA2, ANXA5, AOAH, AP2S1, APIP, APOE, APRT, ARF4, ARFIP1, ARHGDIB, ARL14EP, ARPC1A, ARPC1B, ATF4, ATP2B1, ATP5F1A, ATP5IF1, ATP5MC1, ATP6AP1, ATP6V0E1, BAZ1A, BCAP31, BLVRB, BOLA1, BPI, BTF3, C19orf53, C1QA, C1QB, CAB39, CALM1, CAPG, CAPZA2, CASP6, CAST, CAT, CCL5, CCNI, CCT4, CD163, CD164, CD36, CD47, CD48, CD63, CD83, CD86, CD9, CD99, CHMP2A, CIAO2A, CISH, CLDN1, CLEC12A, CLIC1, CLTC, CLU, COA3, COMMD4, COMMD6, COPE, COQ10B, CORO1A, COX17, COX5B, COX7A2L, COXFA4L3, CREG1, CREM, CRIP1, CSF3R, CST3, CTNNAL1, CTNNB1, CTSA, CTSB, CTSC, CTSD, CTSS, CXCL8, CYBB, CYRIB, DAB2, DAPK1, DAZAP2, DGAT2, DHRS4, DIAPH1, DNASE2, DOK2, DPYSL2, DRAM2, DYNC1H1, DYNLRB1, EBNA1BP2, EEF1A1, EEF1B2, EEF1D, EHD4, EIF1, EIF3A, EIF3D, EIF3E, EIF3F, EIF3G, EIF3H, EIF3K, EIF3M, EIF4A1, EIF4A2, EIF4B, EIF5, ELOB, EMB, EPB41, EZR, FAM204A, FBL, FBXO6, FCER1G, FKBP11, FKBP2, FLOT1, FOLR2, FSTL1, FTH1, FXYD5, GABARAPL2, GALNT1, GGH, GGTA1, GLIPR1, GLIPR2, GLO1, GLRX, GMFG, GNG10, GOLGA7, GPNMB, GPX1, GRB2, GSTO1, GUK1, H3-3A, HDDC3, HEBP1, HEXB, HIKESHI, HIPK3, HMGB1, HMGB2, HMGN2, HMOX1, HNRNPH1, HNRNPK, HPRT1, HSP90B1, HSPB1, IDS, IFI30, IFNGR1, IL10, IL18, IRF4, ISG20, JCHAIN, JPT1, KARS1, KIAA1191, KMT2E, KRT10, KRTCAP2, LACTB2, LAMTOR2, LAMTOR3, LAMTOR4, LAPTM5, LASP1, LCP1, LGALS1, LGALS3, LIPA, LLPH, LMAN2, LMNA, LPCAT2, LRP1, LRPAP1, LSM4, LSP1, LTA4H, M6PR, MACF1, MACROH2A1, MAMDC2, MAN1A1, MAN2A1, MANF, MAPRE1, MCL1, MDH1, MED30, MEI4, METTL9, MGLL, MGST3, MMD, MOCS2, MORF4L1, MRPL18, MRPL36, MRPL55, MT1X, MTPN, MYH9, NAA10, NACA, NAMPT, NDFIP1, NDUFA12, NDUFA8, NDUFB10, NDUFB2, NDUFB7, NDUFS6, NDUFS7, NDUFS8, NDUFV2, NFKBIA, NIFK, NME1, NMI, NOL7, NOP53, NPC2, NPM3, NPTN, NUCB2, NUCLEOLIN, OAZ1, OAZ3, OCIAD1, OGFRL1, OGT, PABPN1, PAIP2, PARK7, PARP4, PAXX, PCBD1, PDCD5, PDK4, PDLIM1, PDXK, PEPD, PFDN1, PFDN2, PFDN5, PGD, PGLS, PHACTR2, PHPT1, PIGN, PIM1, PJA2, PLA2G7, PLAC8, PLEKHO1, PNISR, PNP, POLR2I, PPARG, PPIB, PPP1CC, PPP1R15B, PPP1R18, PRELID1, PRPF38B, PSMB1, PSMB3, PSMB6, PSMB7, PSMB8, PSME1, PSTPIP2, PTGR1, PTPRC, PYURF, RAB2A, RAB5C, RABAC1, RACK1, RALBP1, RALY, RAN, RAP1A, RASSF3, RBM47, RBMS1, RDH14, RESF1, REX1BD, RGS10, RGS18, RGS2, RNF130, RNF7, RPL10A, RPL11, RPL12, RPL13, RPL13A, RPL14, RPL15, RPL17, RPL18, RPL19, RPL21, RPL23, RPL27, RPL27A, RPL28, RPL3, RPL32, RPL35, RPL35A, RPL7, RPL7A, RPL8, RPLP0, RPS10, RPS11, RPS12, RPS15, RPS15A, RPS16, RPS17, RPS18, RPS19BP1, RPS2, RPS21, RPS23, RPS24, RPS26, RPS27, RPS27A, RPS3, RPS3A, RPS4X, RPS5, RPS6, RPS7, RPS8, RPS9, RPSA, RSRC2, RSRP1, RTF2, S100A11, S100A12, S100A4, S100A6, S100A8, S100P, SAP18, SARAF, SAT1, SCAF11, SCP2, SCPEP1, SDF2L1, SEC11A, SEC11C, SEC14L1, SEC61B, SEC61G, SELENOT, SELENOW, SERBP1, SERPINA1, SERPINB10, SF3B1, SFT2D1, SGK1, SH3GLB1, SLC20A1, SLC25A5, SLC29A1, SLC30A1, SLC46A3, SMC6, SMDT1, SMIM20, SMPDL3A, SNRPD1, SNRPD2, SNRPG, SNX10, SNX3, SOD1, SPI1, SRI, SRSF7, SSR2, SSR4, SSU72, ST13, STAT1, STK4, STOM, SUMO2, SYPL1, TACC1, TANK, TAPBP, TAX1BP1, TBC1D9, TBCA, TBCB, TCEA1, TCF25, TCF7L2, TGFB1, TGFBR1, TGFBR2, TGIF2-RAB5IF, TLE3, TLN1, TM9SF3, TMA7, TMEM147, TMEM160, TMEM183A, TMEM59, TMOD3, TMSB10, TNFSF13, TNFSF13B, TPI1, TPPP, TPT1, TRAPPC5, TRMT112, TSC22D1, TSPO, TUBA1B, TXNDC12, TXNIP, TXNL1, TYROBP, U2AF1, UBA52, UBE2D2, UBE2L6, UBL4A, UBL5, UBXN1, UFC1, UQCR10, USF2, VDAC1, VDAC3, VIM, VMA22, VPS26A, VPS36, WSB1, YIF1B, YY1, ZFHX3, ZYX

Column: Table_2.xlsx-Feuil1-Unnamed_40
Caption: cycling cells ( Figure 1B ). DEGs detected in each cluster are provided in **Supplementary Table 2**  Click here for additional data file
Genes (347): A2M, ACAA2, ACADVL, ACP5, ACSF2, ACSL4, ADAM28, ADAM9, ADGRE1, ADIPOR2, AIF1, AKR1A1, ALAS1, ALCAM, ANXA1, ANXA2, ANXA5, AOAH, AP2A2, APLP2, APOC1, APOE, ATIC, ATP1A1, ATP2B1, ATP5F1A, ATP6AP1, ATP6V0D1, ATP6V0E1, ATP6V1B2, ATP6V1H, BCAP31, BLVRB, BPI, C1QA, C1QB, C1QC, C5AR1, CALM1, CAMK1, CANX, CAPG, CARD8, CASP4, CAT, CCDC88A, CCL5, CCNI, CCPG1, CCT3, CCT5, CCT8, CD163, CD36, CD5L, CD63, CD68, CD74, CD86, CD9, CD99, CDC123, CDC42, CFD, CFP, CHMP2A, CLDN1, CLEC12A, CLTC, CLU, CNDP2, COLGALT1, COPE, COX17, CREG1, CRIP1, CSTB, CTNNB1, CTSA, CTSB, CTSC, CTSD, CTSH, CTSS, CYBA, CYBB, DAB2, DAPK1, DDOST, DDX1, DDX60, DEGS1, DHDH, DHRS4, DLD, DNAJA1, DNASE2, DPP7, DRAM2, DYNC1H1, ECH1, EDEM2, EEF1A1, EEF1B2, EEF1D, EIF3K, EIF4A1, EIF4A3, EMP3, ENPP2, ERGIC3, ERP29, ESYT1, ETFB, FAU, FBLN2, FCER1G, FCGR1A, FCGRT, FOLR2, FSTL1, FUCA1, GALK2, GBA1, GLB1, GLIPR2, GLOD4, GMFG, GNG2, GNL3L, GPNMB, GRN, GSDMD, GSTO1, GSTP1, GUSB, HERPUD1, HEXB, HM13, HMOX1, HNRNPK, HNRNPM, HPSE, HSD17B12, HSP90AA1, HSP90B1, HSPB1, IDH3G, IFI30, IK, ITGB2, KIF1B, KMT2B, LAMP2, LAPTM4A, LAPTM5, LCP1, LDHB, LGALS1, LGALS3, LGALS9, LIMA1, LIPA, LMAN2, LMNA, LRP1, LRPAP1, LTA4H, LY96, LYZ, M6PR, MAMDC2, MAPRE1, MARCO, MDH1, MGST1, MGST3, MICU2, MILR1, MMP14, MNDA, MOSPD2, MSN, MT1X, MVP, NAA20, NAGA, NANS, NCF4, NDUFV1, NDUFV2, NFE2L2, NOP53, NPC2, NPTN, NRROS, OAS1, OAS2, OAZ1, OSTF1, P4HA1, PABPC1, PCK2, PCMT1, PDIA4, PDLIM1, PDXK, PGD, PGM2, PIGK, PIGN, PLBD1, PLD3, PLIN2, PLOD3, PPARG, PPIB, PPT1, PRDX1, PSAP, PSENEN, PSMA6, PSMB4, PSMB5, PSMC2, PSMC4, PSMD1, PSMD2, PSMD8, PTGR1, PTPN6, PUF60, RABAC1, RACK1, RDH16, RNASEK, RNH1, RNPEP, RPL11, RPL12, RPL13, RPL13A, RPL14, RPL15, RPL17, RPL18, RPL19, RPL23, RPL27, RPL28, RPL32, RPL35, RPL35A, RPL36AL, RPL7, RPL7A, RPL8, RPLP0, RPN1, RPN2, RPS11, RPS12, RPS15, RPS15A, RPS16, RPS17, RPS18, RPS2, RPS21, RPS23, RPS24, RPS26, RPS27, RPS27A, RPS3, RPS3A, RPS4X, RPS5, RPS6, RPS7, RPS8, RPS9, RPSA, RRBP1, RTN3, RXRA, S100A6, S100P, SCPEP1, SELENOW, SERPINA1, SERPINB10, SERPINB6, SERPINB8, SLC15A2, SLC25A5, SLC29A1, SLC30A1, SLC37A2, SLC43A3, SLC46A3, SMPDL3A, SNRPD2, SNRPG, SNX2, SPCS2, SPI1, SRI, STING1, STOM, STXBP2, SUCLA2, SUCLG1, SULT1C4, SUMF1, SWAP70, TAPBP, TASOR, TBC1D9, TBXAS1, TCF7L2, TCIRG1, TCP1, TGFBI, TIMP1, TLR2, TLR4, TM9SF2, TMED5, TMEM59, TMSB10, TNFSF13, TPT1, TREM1, TSPAN8, TSPO, TUBB2A, TUBB4B, UBA52, UBB, UBC, UMPS, UNC93B1, UQCRC1, UROD, VCP, WSB1

Column: Table_2.xlsx-Feuil1-Unnamed_45
Caption: cycling cells ( Figure 1B ). DEGs detected in each cluster are provided in **Supplementary Table 2**  Click here for additional data file
Genes (291): ACAA2, ACADM, AIRIM, ALYREF, ANLN, ANP32B, ANP32E, AP2S1, APEX1, APIP, APPL1, ARPC1A, ASPM, ATAD2, ATAD5, ATG101, ATP5MC1, ATP5PB, ATP5PF, AURKB, BARD1, BATF, BIRC5, BRCA2, BUB3, C1orf174, C1orf35, C7orf57, CACYBP, CALM1, CALU, CASP6, CBX5, CCNB2, CCT6A, CD2BP2, CDC20, CDCA8, CENPE, CENPH, CENPS, CENPW, CEP44, CHCHD2, CIAO2A, CIB1, CIT, CKAP2, CKS2, CLSPN, CNIH4, COMMD4, COPRS, COQ10B, COX8A, CRYL1, CTSA, CYC1, CYCS, DBF4, DBI, DCK, DDX39A, DEPDC1B, DHRS4, DNMT1, DUSP12, DUT, DYNLL1, EBNA1BP2, EEA1, EEF1A1, EIF1, ELOC, ENY2, ERH, ERO1A, EZH2, FAM111A, FAM162A, FANCD2, FBXO22, GINS4, GLRX, GMNN, GNAI2, GPX1, GTF3A, GTSE1, GUK1, H1-2, H3-3A, HADH, HAT1, HCFC1R1, HDAC2, HDGF, HIKESHI, HINT2, HLTF, HMGA1, HMGB1, HMGB2, HMGN2, HNRNPD, HNRNPUL1, HP1BP3, HSP90AA1, IFT27, ILF3, IMPDH2, INCENP, ING2, JPT1, KIF11, KIF20B, KIF22, KIF23, KIF2A, KNL1, KPNB1, LAPTM5, LMNA, LMNB1, LSM4, LSM7, LSM8, LUC7L2, MACROH2A1, MAD2L2, MCM3, MCM4, MCM5, MCM6, ME2, MED30, MIS18BP1, MKKS, MMD, MORF4L1, MPC2, MRPL55, MRPS21, MRPS31, MRPS34, MTDH, MTFR2, MTX2, MZT1, NABP2, NDUFA6, NDUFA8, NDUFB4, NDUFS6, NDUFS7, NDUFS8, NHP2, NME1, NOL7, NT5C, NUCB2, NUCKS1, NUDT1, NUP210, ODC1, OSBPL8, P4HB, PABPC1, PABPN1, PAFAH1B3, PCMT1, PDCD2, PDCD5, PEMT, PEPD, PLD3, POC1A, POLE3, PPIB, PPIL1, PRADC1, PRDX4, PRXL2A, PSMA5, PSMA7, PSMB2, PSMB9, PSMD14, PSMG2, PTBP1, PTMA, PUS1, QDPR, RACGAP1, RAD21, RALY, RAN, RANBP1, RFC4, RGS19, RHEB, RNASEH2B, RNASEH2C, RPL13A, RPL35, RPL7, RPS19BP1, RPS2, RPS9, RRM1, RTN3, RWDD1, SARNP, SELENOW, SGO1, SGO2, SHARPIN, SKA2, SLC20A1, SMC1A, SMC2, SMC3, SMC4, SMC6, SNF8, SNRPD1, SNX3, SOD1, SPC24, SPCS3, SPDL1, SRM, SRPK1, SRSF7, SSR3, STMN1, SUZ12, SYNE2, TACC3, TCEA1, TEX30, TFRC, TGIF2-RAB5IF, THAP7, TIPIN, TK1, TMED3, TMED5, TMEM120A, TMEM126A, TMEM126B, TMEM147, TMEM165, TMEM183A, TMEM70, TMPO, TMSB10, TOP2A, TOPBP1, TPRKB, TPX2, TRAPPC6A, TRIR, TTC3, TUBA1B, TUBA1C, TUBB4B, TXNIP, TXNL1, TXNRD1, TYMS, U2AF1, UBA52, UBE2A, UBE2C, UBE2G2, UBE2S, UBE2T, UCHL3, UCHL5, UHRF1, UQCRQ, USP1, VMA21, VPS35, VPS36, WBP4, XPOT, YEATS4, YWHAH, ZDHHC6

Column: Table_2.xlsx-Feuil1-Unnamed_50
Caption: cycling cells ( Figure 1B ). DEGs detected in each cluster are provided in **Supplementary Table 2**  Click here for additional data file
Genes (310): ABRACL, ACAA2, ACTB, ADGRF5, ADIPOR2, AHNAK, AIF1, AKAP13, ALCAM, ANO6, ANXA1, ANXA2, ANXA5, AOAH, AP1S2, AP2S1, APIP, APOE, ARHGDIB, ARPC1A, ARPC5L, ATF4, ATOSA, ATOX1, ATP2B1, ATP6AP1, ATP6V0E1, B2M, BATF3, BLVRB, BPI, C1QA, C1QB, C5AR1, CALM1, CAPG, CAPZA2, CAST, CAT, CCL5, CCND2, CCNI, CD163, CD164, CD36, CD63, CD82, CD83, CD86, CD9, CFD, CHMP2A, CIAO2A, CISH, CLDN1, CLEC12A, CLEC2D, CLIC1, CLU, COX8A, COXFA4L3, CPPED1, CREG1, CREM, CSF2RB, CSRP1, CST3, CSTB, CTNNAL1, CTNNB1, CTSA, CTSB, CTSC, CTSD, CTSS, CYBB, CYRIB, DAB2, DAPK1, DAZAP2, DBI, DDOST, DDX17, DHRS4, DHRS7, DIAPH1, DNAJB9, DNASE2, DOK2, DPYSL2, DRAM2, DUSP6, DYNC1I2, EDEM1, EEA1, EEF1A1, EHD4, EIF1, EIF3K, ELOB, EML4, EMP3, EPB41, ERLEC1, FCER1G, FCRLA, FGL2, FIBP, FKBP11, FKBP2, FLOT1, FOLR2, FSTL1, FTH1, FUCA1, GALNT1, GFUS, GGH, GLIPR2, GLRX, GMFG, GNAI2, GNB1, GNG10, GNG2, GPNMB, GPX1, GRB2, GSTO1, GUSB, HEBP1, HERPUD1, HEXB, HIPK3, HMGN2, HMOX1, HPCAL1, HSDL2, HSPB1, IL10, IL18, IMPDH2, IQGAP1, IRF4, JCHAIN, JPT1, LACTB2, LAMTOR4, LAPTM5, LASP1, LDHB, LGALS1, LGALS3, LIPA, LPCAT2, LRP1, LRPAP1, LSM4, LTA4H, LYZ, M6PR, MACROH2A1, MAN1A1, MANF, MAPRE1, MED30, MEF2C, METTL9, MGST1, MGST3, MMD, MMP14, MOCS2, MORF4L1, MRPL14, MSN, MT1X, MYD88, MYH9, NCOR1, NDFIP1, NDUFA8, NFKBIA, NPC2, NPM3, NUCLEOLIN, OAZ1, OAZ3, ODC1, OGFRL1, OGT, OSTF1, P4HA1, PAXX, PCBD1, PCMTD1, PDIA4, PDLIM1, PDXK, PEPD, PGD, PGLS, PHACTR2, PICALM, PIM1, PJA2, PLCB3, PLEKHA2, PLEKHB2, POU2AF1, PPP1R18, PRDX4, PSMB9, PSTPIP2, PTGR1, PTPRC, RAB5C, RAP1A, RARRES2, RASSF3, RBM47, RBMS1, RGS10, RGS18, RGS19, RNASEK, RNF130, ROMO1, RPL13, RPL18, RPL3, RPL7A, RPL8, RPLP0, RPS10, RPS11, RPS15, RPS19BP1, RSU1, S100A11, S100A4, S100A6, S100P, SAMSN1, SAT1, SCPEP1, SEC11C, SEC14L1, SELENOW, SERPINA1, SERPINB1, SERPINB10, SKI, SLC46A3, SMPDL3A, SNX3, SPCS2, SPI1, SPPL2A, SRI, SRP19, SSR2, SSR4, STARD3NL, STOM, SUCLG1, SUMO2, TACC1, TBC1D9, TCF4, TCF7L2, TGFBR1, TGFBR2, TLE3, TLN1, TMA7, TMBIM6, TMEM183A, TMOD3, TNFRSF17, TNFSF13, TNFSF13B, TPI1, TPPP, TPT1, TREM1, TSC22D1, TSTD1, TUBA1B, TXNDC12, TXNDC5, TXNIP, TYROBP, UBL3, UBL4A, UBL5, UQCC2, UQCRQ, USF2, VASP, VDAC1, VPS26A, VPS28, WDR1, WSB1, YIF1B, ZBTB38, ZFHX3, ZFP36L2, ZYX

Column: Table_2.xlsx-Feuil1-Unnamed_55
Caption: cycling cells ( Figure 1B ). DEGs detected in each cluster are provided in **Supplementary Table 2**  Click here for additional data file
Genes (490): ABLIM1, ABRACL, ACAA2, ACAT2, ACP5, ACTB, ACTG1, ADAM19, ADIPOR2, ADSS2, AHNAK, AIF1, AMDHD1, ANKRD12, ANO6, ANP32B, ANXA5, AOAH, AP1S2, AP2S1, APOE, APRT, ARAP2, ARHGDIB, ATF4, ATP5MC1, ATP6AP1, ATP6V0E1, ATXN10, BACH1, BASP1, BATF3, BAZ2A, BCAS4, BCL2L11, BHLHE40, BIN2, BIRC3, BLVRB, BPI, BTF3, BZW2, C1QA, C1QB, C5AR1, CAPZA2, CASC3, CAT, CCDC50, CCL22, CCND2, CCNG2, CCNI, CCT4, CD163, CD164, CD274, CD36, CD40, CD47, CD48, CD63, CD80, CD83, CD86, CD9, CDKN1A, CEP120, CFD, CHD7, CIAO2A, CLDN1, CLEC12A, CLIC1, CLIC2, CLK1, CLPTM1, CLTA, CLU, CNOT7, CNTRL, COPE, COPS2, COQ10B, CORO1C, COX4I1, COX7A2L, COX8A, COXFA4L3, CPNE1, CPPED1, CREG1, CSNK1G3, CSNK2B, CSRP1, CST3, CSTB, CTNNAL1, CTNNB1, CTSD, CTSS, CYBA, CYBB, CYLD, CYRIA, CYTH1, DAB2, DAPK1, DBI, DDX17, DERL1, DGAT2, DHRS4, DHRS7, DNASE2, DOCK10, DOK2, DRAM2, DUSP1, DUSP22, DUSP5, DUSP6, DYNC1H1, DYNLRB1, EEF1A1, EEF1B2, EEF1D, EHD4, EIF1, EIF2A, EIF3A, EIF3D, EIF3E, EIF3F, EIF3G, EIF3H, EIF3L, EIF3M, EIF4A2, EIF4B, EMP3, ENTREP3, EPB41, ETFB, ETV3, EZR, FAS, FAU, FBL, FCER1G, FDPS, FGF9, FGL2, FHL3, FKBP2, FLOT1, FLT3, FMNL1, FNBP1, FOLR2, FSCN1, FSTL1, FTH1, FUCA1, FXR1, FXYD6, GABARAPL2, GADD45B, GALNT1, GCSAM, GGH, GGTA1, GINM1, GLIPR1, GLIPR2, GLRX, GLRX3, GMFG, GNG10, GNG2, GNG5, GPNMB, GPR155, GPX1, GRB2, H3-3A, HEBP1, HEXB, HIKESHI, HMGA1, HMGB1, HMGN2, HMOX1, HNRNPH1, HPRT1, HSD17B10, HSP90B1, ICAM1, IDO1, IFI30, IFNGR1, IKZF4, IL10, IL18, IL18BP, IL21R, IL4I1, IMPDH2, IQGAP1, IRF4, IVD, JAK3, KARS1, KCNK6, KMT2E, KRTCAP2, KYNU, LAMTOR2, LAPTM5, LCP1, LDHB, LGALS1, LGALS3, LIPA, LMNA, LPCAT2, LRIF1, LRP1, LRPAP1, LRPPRC, LRRK1, LSP1, LXN, M6PR, MACF1, MAN1A1, MAN2A1, MAP3K1, MCL1, MCTS1, MEI4, METTL9, MGAT4B, MGST1, MGST3, MILR1, MMD, MMP14, MOCS2, MRPS9, MSN, MT1X, MTMR4, MVP, MYD88, MYO1C, NACA, NAMPT, NAPSA, NDFIP1, NDFIP2, NDUFA8, NDUFB4, NEK6, NEURL3, NFKB1, NFKBIA, NFKBIB, NIBAN1, NINJ1, NME1, NOP53, NOPCHAP1, NPM3, NPTN, NTAN1, NUB1, NUCB2, NUCLEOLIN, OAZ1, OAZ3, OLA1, OSER1, OXA1L, PAN3, PCMTD1, PDCD5, PDLIM1, PDXK, PEPD, PFDN5, PHF10, PI3, PICALM, PIM1, PKIB, PLCB3, PLEKHA2, PMM1, PNP, PNRC1, POLR2F, POLR2I, PPIB, PQBP1, PRELID1, PRELID2, PREX1, PRKCSH, PRKX, PSENEN, PSMA7, PSMB5, PSMB7, PSMB8, PSMB9, PSMD4, PSME1, PSME2, PSMG2, PSTPIP2, PTGR1, PTMA, PTPRC, RAB11A, RAB2A, RAB5C, RAB9A, RABAC1, RACK1, RALA, RAN, RAP1A, RASSF3, RASSF4, RBM47, RBMS1, RDH14, REEP3, REL, RELL1, REX1BD, RFTN1, RGS1, RGS10, RGS18, RGS19, RNASEK, RNH1, RPL10A, RPL11, RPL12, RPL13, RPL13A, RPL14, RPL15, RPL17, RPL18, RPL21, RPL23, RPL27, RPL27A, RPL3, RPL32, RPL35, RPL35A, RPL7, RPL7A, RPL8, RPLP0, RPS10, RPS11, RPS15, RPS15A, RPS18, RPS2, RPS26, RPS27, RPS27A, RPS3A, RPS4X, RPS5, RPS6, RPS7, RPS8, RPS9, RPSA, RRAGC, RSL24D1, RTN3, RUFY3, S100A11, S100A4, S100A6, S100P, SAMSN1, SAT1, SCPEP1, SDF2L1, SEC11C, SEC14L1, SELENOT, SERPINA1, SERPINB1, SERPINB10, SERPINB6, SERPINB9, SESN1, SH2B3, SH3KBP1, SKI, SLAMF7, SLC29A1, SLC39A10, SLC4A7, SLMAP, SMARCE1, SMC6, SMG9, SMIM20, SMPDL3A, SNRPD2, SNX10, SNX8, SOD1, SPCS2, SPINT2, ST13, STARD3NL, STAT1, STK4, STX8, SUMO2, SWAP70, SYK, TACC1, TANK, TBC1D4, TCF7L2, TGFBR1, TGFBR2, THOC2, TIAM1, TKT, TLN1, TMBIM6, TMEM106C, TMEM147, TMEM176A, TMEM176B, TMEM59, TMSB10, TNFSF13, TNFSF13B, TPI1, TPPP, TPT1, TRAF6, TRAPPC2L, TRAPPC5, TREM1, TRIP12, TSPO, TSTD1, TUBA1B, TUBB2A, TXNDC12, TYROBP, U2AF1, UBB, UBC, UBE2D1, UBL3, UBL4A, UBL5, UQCC2, UQCR10, UQCRQ, URI1, USP12, USP8, VASP, VIM, VMA22, YWHAB, ZFHX3, ZFP36L2, ZMYND8, ZNF296, ZYX
